Gene lists read by software from the paper's tables and supplementary files (Rummagene). Names were converted to human gene symbols, whatever the organism studied; row order is not kept.

Genes (67): ADAMTSL2, POR, ACADSB, SLC2A13, ACOX1, TMEM164, GLIPR2, COPB2, TMEM53, CCDC25, HPD, SLC8B1, WWOX, CMPK1, FAXC, SCARB1, KLHL8, PRSS16, ACP6, DECR1, TUBE1, ACP7, GNPAT, MBLAC1, SLC35B4, PBLD, H2AC6, ANXA10, GCH1, HSD17B8, MTHFD1L, LRRC58, CTSB, CFP, SLC68A1, CTH, GBA1, MFSD8, SELENBP1, UGCG, ACOT8, COMTD1, ADHFE1, PTCHD3, TG, CTSA, PNP, EHHADH, SCP2, CTSO, GDE1, GBA2, GSTK1, PARG, EPHX1, TMEM144, CROT, ACAD8, VMO1, PIPOX, AGRN, ECH1, MFSD11, PLB1, CANT1, SMPD1, HDDC3
Column: DataSheet4.xlsx-Hoja1-Human_ortholog_Id; DataSheet4.xlsx-Hoja1-Human_ortholog_GeneName
Caption: Click here for additional data file

Paper: PMC8241105
